Paper: PMC13583280 (part 2 of 2)
Gene lists read by software from the paper's tables and supplementary files (Rummagene). Names were converted to human gene symbols, whatever the organism studied; row order is not kept.

Column: sj-xlsx-3-bbi-10.1177_11779322261447645.xlsx-adults_all-Symbol; sj-xlsx-3-bbi-10.1177_11779322261447645.xlsx-adults_Sp-Symbol
Genes (395): ABCC1 ABCC5 ABHD12 ACADSB ACO1 ACSF2 ACSL1 ACSL3 ACSL4 ACVR1B ADAM23 AEBP2 AGPAT3 AGPS AHCY AIFM2 AKR1C1 AKR1C2 AKR1C3 AKT1S1 ALB ALOX12 ALOX12B ALOX15 ALOX15B ALOX5 ALOXE3 AMN ANGPTL7 ANO6 AR ARF6 ARRDC3 ASNS ATF2 ATF3 ATF4 ATG5 ATG7 ATM ATP6V1G2 AURKA BAP1 BCAT2 BECN1 BEX1 BMAL1 BNIP3 BRD2 BRD3 BRD4 BRD7 BRDT BRPF1 CA9 CAMKK2 CAPG CAV1 CBR1 CBS CCDC6 CD44 CD82 CDC25A CDCA3 CDH1 CDKN1A CDKN2A CDO1 CEBPG CHAC1 CHMP5 CHMP6 CHP1 CIRBP CISD1 CISD2 CISD3 COPZ1 CP CPEB1 CREB1 CREB3 CREB5 CS CTSB CYB5R1 CYBB CYGB CYP4F8 DCAF7 DDIT3 DDIT4 DDR2 DECR1 DHODH DLD DNAJB6 DPP4 DRD4 DRD5 DUOX1 DUOX2 DUSP1 ECH1 EGFR EGLN2 EIF2AK4 EIF2S1 ELAVL1 ELOVL5 EMC2 ETV4 EZH2 FABP4 FADS1 FADS2 FAR1 FBXW7 FH FNDC5 FTH1 FTL FTMT FURIN FXN FZD7 G6PD GABPB1 GALNT14 GCH1 GCLC GDF15 GJA1 GLRX5 GOT1 GPT2 GPX2 GPX4 GRIA3 GSK3B GSTM1 GSTZ1 HBA1 HCAR1 HDDC3 HELLS HERPUD1 HIC1 HIF1A HMGB1 HMOX1 HNF4A HRAS HSD17B11 HSF1 HSPA5 HSPB1 IDH1 IDH2 IFNA1 IFNA10 IFNA13 IFNA14 IFNA16 IFNA17 IFNA2 IFNA21 IFNA4 IFNA5 IFNA7 IFNA8 IFNG IL1B IL6 INTS2 IREB2 ISCU JDP2 JUN KDM3B KDM4A KDM5A KDM5C KDM6B KEAP1 KIF20A KLF2 KLHDC3 KLHL24 KRAS LAMP2 LCE2C LCN2 LIFR LIG3 LONP1 LPCAT3 LURAP1L LYRM1 MAFG MAP3K5 MAPK1 MAPK14 MAPK3 MAPK8 MDM2 MDM4 MEF2C METTL14 MGST1 MIB1 MICU1 MIOX MLLT1 MLST8 MMD MMP13 MPC1 MT1G MT3 MTCH1 MTDH MTF1 MTOR MUC1 MYB MYCN NCF2 NCOA3 NCOA4 NDRG1 NEDD4 NEDD4L NF2 NFE2L2 NFS1 NGB NNMT NOS2 NOX1 NOX3 NOX4 NOX5 NQO1 NR4A1 NR5A2 NRAS NUPR1 OSBPL9 OTUB1 OXSR1 P4HB PANX1 PANX2 PAQR3 PARK7 PARP1 PARP10 PARP11 PARP12 PARP14 PARP15 PARP16 PARP2 PARP3 PARP4 PARP6 PARP8 PARP9 PCK2 PDK4 PDSS2 PEBP1 PEX10 PEX12 PEX2 PEX3 PEX6 PGD PHF21A PHKG2 PIEZO1 PIK3CA PIR PLA2G6 PLIN2 PLIN4 PML POM121L12 POR PPARA PRDX1 PRDX6 PRKAA1 PRKAA2 PRKCA PROM2 PSAT1 PTEN PTGS2 PTPN18 PTPN6 QSOX1 RARRES2 RB1 RBMS1 RGS4 RIPK1 RPL8 RPTOR RRM2 SAT1 SCD SELENOI SESN2 SETD1B SIAH2 SIRT1 SIRT3 SIRT6 SLC11A2 SLC16A1 SLC1A4 SLC1A5 SLC25A28 SLC2A1 SLC2A12 SLC2A14 SLC2A3 SLC2A6 SLC2A8 SLC38A1 SLC39A7 SLC3A2 SLC40A1 SLC7A11 SLC7A5 SMAD7 SMG9 SMPD1 SNCA SOCS1 SOX2 SQSTM1 SRC SREBF1 SREBF2 SRXN1 STAT3 STK11 STMN1 SUV39H1 TF TFAM TFAP2A TFRC TGFB1 TGFBR1 TIMM9 TLR4 TMBIM4 TMSB4X TMSB4Y TNFAIP3 TOR2A TP53 TP63 TRIB2 TRIB3 TRIM26 TRIM46 TSC1 TSC22D3 TTPA TUBE1 TXNIP TXNRD1 TYRO3 UBC USP11 USP35 VCP VDAC2 VEGFA VLDLR WWTR1 XBP1 YAP1 YTHDC2 YWHAE YY1AP1 ZFP36 ZFP69B ZNF419

Column: sj-xlsx-3-bbi-10.1177_11779322261447645.xlsx-adults_SS-Symbol
Genes (394): ABCC1 ABCC5 ABHD12 ACADSB ACO1 ACSF2 ACSL1 ACSL3 ACSL4 ACVR1B ADAM23 AEBP2 AGPAT3 AGPS AHCY AIFM2 AKR1C1 AKR1C2 AKR1C3 AKT1S1 ALB ALOX12 ALOX12B ALOX15 ALOX15B ALOX5 ALOXE3 AMN ANGPTL7 ANO6 AR ARF6 ARRDC3 ASNS ATF2 ATF3 ATF4 ATG5 ATG7 ATM ATP6V1G2 AURKA BAP1 BCAT2 BECN1 BEX1 BMAL1 BNIP3 BRD2 BRD3 BRD4 BRD7 BRDT BRPF1 CA9 CAMKK2 CAPG CAV1 CBR1 CBS CCDC6 CD44 CD82 CDC25A CDCA3 CDH1 CDKN1A CDKN2A CDO1 CEBPG CHAC1 CHMP5 CHMP6 CHP1 CIRBP CISD1 CISD2 CISD3 COPZ1 CP CPEB1 CREB1 CREB3 CREB5 CS CTSB CYB5R1 CYBB CYGB CYP4F8 DCAF7 DDIT3 DDIT4 DDR2 DECR1 DHODH DLD DNAJB6 DPP4 DRD4 DRD5 DUOX1 DUOX2 DUSP1 ECH1 EGFR EGLN2 EIF2AK4 EIF2S1 ELAVL1 ELOVL5 EMC2 ETV4 EZH2 FABP4 FADS1 FADS2 FAR1 FBXW7 FH FNDC5 FTH1 FTL FTMT FURIN FXN FZD7 G6PD GABPB1 GALNT14 GCH1 GCLC GDF15 GJA1 GLRX5 GOT1 GPT2 GPX2 GPX4 GRIA3 GSK3B GSTM1 GSTZ1 HCAR1 HDDC3 HELLS HERPUD1 HIC1 HIF1A HMGB1 HMOX1 HNF4A HRAS HSD17B11 HSF1 HSPA5 HSPB1 IDH1 IDH2 IFNA1 IFNA10 IFNA13 IFNA14 IFNA16 IFNA17 IFNA2 IFNA21 IFNA4 IFNA5 IFNA7 IFNA8 IFNG IL1B IL6 INTS2 IREB2 ISCU JDP2 JUN KDM3B KDM4A KDM5A KDM5C KDM6B KEAP1 KIF20A KLF2 KLHDC3 KLHL24 KRAS LAMP2 LCE2C LCN2 LIFR LIG3 LONP1 LPCAT3 LURAP1L LYRM1 MAFG MAP3K5 MAPK1 MAPK14 MAPK3 MAPK8 MDM2 MDM4 MEF2C METTL14 MGST1 MIB1 MICU1 MIOX MLLT1 MLST8 MMD MMP13 MPC1 MT1G MT3 MTCH1 MTDH MTF1 MTOR MUC1 MYB MYCN NCF2 NCOA3 NCOA4 NDRG1 NEDD4 NEDD4L NF2 NFE2L2 NFS1 NGB NNMT NOS2 NOX1 NOX3 NOX4 NOX5 NQO1 NR4A1 NR5A2 NRAS NUPR1 OSBPL9 OTUB1 OXSR1 P4HB PANX1 PANX2 PAQR3 PARK7 PARP1 PARP10 PARP11 PARP12 PARP14 PARP15 PARP16 PARP2 PARP3 PARP4 PARP6 PARP8 PARP9 PCK2 PDK4 PDSS2 PEBP1 PEX10 PEX12 PEX2 PEX3 PEX6 PGD PHF21A PHKG2 PIEZO1 PIK3CA PIR PLA2G6 PLIN2 PLIN4 PML POM121L12 POR PPARA PRDX1 PRDX6 PRKAA1 PRKAA2 PRKCA PROM2 PSAT1 PTEN PTGS2 PTPN18 PTPN6 QSOX1 RARRES2 RB1 RBMS1 RGS4 RIPK1 RPL8 RPTOR RRM2 SAT1 SCD SELENOI SESN2 SETD1B SIAH2 SIRT1 SIRT3 SIRT6 SLC11A2 SLC16A1 SLC1A4 SLC1A5 SLC25A28 SLC2A1 SLC2A12 SLC2A14 SLC2A3 SLC2A6 SLC2A8 SLC38A1 SLC39A7 SLC3A2 SLC40A1 SLC7A11 SLC7A5 SMAD7 SMG9 SMPD1 SNCA SOCS1 SOX2 SQSTM1 SRC SREBF1 SREBF2 SRXN1 STAT3 STK11 STMN1 SUV39H1 TF TFAM TFAP2A TFRC TGFB1 TGFBR1 TIMM9 TLR4 TMBIM4 TMSB4X TMSB4Y TNFAIP3 TOR2A TP53 TP63 TRIB2 TRIB3 TRIM26 TRIM46 TSC1 TSC22D3 TTPA TUBE1 TXNIP TXNRD1 TYRO3 UBC USP11 USP35 VCP VDAC2 VEGFA VLDLR WWTR1 XBP1 YAP1 YTHDC2 YWHAE YY1AP1 ZFP36 ZFP69B ZNF419

Column: sj-xlsx-7-bbi-10.1177_11779322261447645.xlsx-GSE60424_Sp-Symbol
Genes (320): ABCC1 ABCC5 ABHD12 ACADSB ACO1 ACSF2 ACSL1 ACSL3 ACSL4 ACVR1B ADAM23 AEBP2 AGPAT3 AGPS AHCY AIFM2 AKR1C1 AKR1C3 AKT1S1 ALOX12 ALOX15 ALOX15B ALOX5 AMN ANO6 ARF6 ARRDC3 ASNS ATF2 ATF3 ATF4 ATG5 ATG7 ATM ATP5MC3 ATP6V1G2 AURKA BAP1 BCAT2 BECN1 BEX1 BNIP3 BRD2 BRD3 BRD4 BRD7 BRPF1 CAMKK2 CAPG CARS1 CBR1 CCDC6 CD44 CD82 CDCA3 CDKN1A CDKN2A CEBPG CGAS CHMP5 CHMP6 CHP1 CIRBP CISD1 CISD2 CISD3 COPZ1 CREB1 CREB3 CREB5 CS CTSB CYB5R1 CYBB DCAF7 DDIT3 DDIT4 DECR1 DHODH DLD DNAJB6 DPP4 DUOX1 DUSP1 ECH1 EGLN2 EIF2AK4 EIF2S1 ELAVL1 ELOVL5 EMC2 EZH2 FADS1 FADS2 FAR1 FBXW7 FH FTH1 FTL FURIN FXN G6PD GABPB1 GALNT14 GCH1 GCLC GLRX5 GOT1 GPAT4 GPT2 GPX4 GSK3B GSTM1 GSTZ1 HDDC3 HELLS HERPUD1 HIC1 HIF1A HMGB1 HMOX1 HRAS HSD17B11 HSF1 HSPA5 HSPB1 IDH1 IDH2 IFNG IL1B INTS2 IREB2 ISCU JDP2 JUN KDM3B KDM4A KDM5A KDM5C KDM6B KEAP1 KLF2 KLHDC3 KLHL24 KRAS LAMP2 LCN2 LIG3 LONP1 LPCAT3 LYRM1 MAFG MAP3K5 MAPK1 MAPK14 MAPK3 MAPK8 MDM2 MDM4 MEF2C METTL14 MGST1 MIB1 MICU1 MLLT1 MLST8 MMD MPC1 MTCH1 MTDH MTF1 MTOR MUC1 MYB NCF2 NCOA3 NCOA4 NDRG1 NEDD4 NEDD4L NF2 NFE2L2 NFS1 NQO1 NR4A1 NRAS OSBPL9 OTUB1 OXSR1 P4HB PANX1 PANX2 PAQR3 PARK7 PARP1 PARP10 PARP11 PARP12 PARP14 PARP15 PARP16 PARP2 PARP3 PARP4 PARP6 PARP8 PARP9 PCK2 PDK4 PDSS2 PEBP1 PEDS1 PEX10 PEX12 PEX2 PEX3 PEX6 PGD PHF21A PHKG2 PIEZO1 PIK3CA PLA2G6 PLIN2 PLIN4 PML POR PPARA PRDX1 PRDX6 PRKAA1 PRKCA PSAT1 PTEN PTGS2 PTPN18 PTPN6 QSOX1 RB1 RBMS1 RIPK1 RPL8 RPTOR RRM2 SAT1 SCD SELENOS SESN2 SETD1B SIAH2 SIRT1 SIRT3 SIRT6 SLC11A2 SLC16A1 SLC1A4 SLC1A5 SLC25A28 SLC2A1 SLC2A14 SLC2A3 SLC2A6 SLC2A8 SLC38A1 SLC39A7 SLC3A2 SLC40A1 SLC7A11 SLC7A5 SMAD7 SMG9 SMPD1 SNCA SOCS1 SQSTM1 SRC SREBF1 SREBF2 SRSF9 STAT3 STING1 STK11 STMN1 SUV39H1 TAFAZZIN TFAM TFRC TGFB1 TGFBR1 TIMM9 TLR4 TMBIM4 TMSB4X TNFAIP3 TOR2A TP53 TRIB2 TRIB3 TRIM26 TRIM46 TSC1 TSC22D3 TUBE1 TXNIP TXNRD1 UBC USP11 USP35 VCP VDAC2 VEGFA VLDLR XBP1 YTHDC2 YWHAE YY1AP1 ZEB1 ZFP36 ZFP69B ZNF419

Column: sj-xlsx-7-bbi-10.1177_11779322261447645.xlsx-GSE154918_Sp-Symbol; sj-xlsx-7-bbi-10.1177_11779322261447645.xlsx-GSE154918_SS-Symbol
Genes (336): ABCC1 ABCC5 ABHD12 ACADSB ACO1 ACSF2 ACSL1 ACSL3 ACSL4 ACVR1B ADAM23 AEBP2 AGPAT3 AGPS AHCY AIFM2 AKR1C1 AKR1C3 AKT1S1 ALOX12 ALOX12B ALOX15 ALOX15B ALOX5 AMN ANO6 ARF6 ARRDC3 ASNS ATF2 ATF3 ATF4 ATG5 ATG7 ATM ATP5MC3 ATP6V1G2 AURKA BAP1 BCAT2 BECN1 BEX1 BNIP3 BRD2 BRD3 BRD4 BRD7 BRPF1 CAMKK2 CAPG CARS1 CAV1 CBR1 CBS CCDC6 CD44 CD82 CDC25A CDCA3 CDH1 CDKN1A CDKN2A CEBPG CGAS CHMP5 CHMP6 CHP1 CIRBP CISD1 CISD2 CISD3 COPZ1 CREB1 CREB3 CREB5 CS CTSB CYB5R1 CYBB DCAF7 DDIT3 DDIT4 DDR2 DECR1 DHODH DLD DNAJB6 DPP4 DRD4 DUOX1 DUSP1 ECH1 EGLN2 EIF2AK4 EIF2S1 ELAVL1 ELOVL5 EMC2 EZH2 FADS1 FADS2 FAR1 FBXW7 FH FTH1 FTL FURIN FXN FZD7 G6PD GABPB1 GALNT14 GCH1 GCLC GDF15 GLRX5 GOT1 GPAT4 GPT2 GPX4 GSK3B GSTM1 GSTZ1 HBA1 HDDC3 HELLS HERPUD1 HIC1 HIF1A HMGB1 HMOX1 HRAS HSD17B11 HSF1 HSPA5 HSPB1 IDH1 IDH2 IFNG IL1B INTS2 IREB2 ISCU JDP2 JUN KDM3B KDM4A KDM5A KDM5C KDM6B KEAP1 KIF20A KLF2 KLHDC3 KLHL24 KRAS LAMP2 LCN2 LIG3 LONP1 LPCAT3 LYRM1 MAFG MAP3K5 MAPK1 MAPK14 MAPK3 MAPK8 MDM2 MDM4 MEF2C METTL14 MGST1 MIB1 MICU1 MLLT1 MLST8 MMD MPC1 MTCH1 MTDH MTF1 MTOR MUC1 MYB NCF2 NCOA3 NCOA4 NDRG1 NEDD4 NEDD4L NF2 NFE2L2 NFS1 NQO1 NR4A1 NRAS OSBPL9 OTUB1 OXSR1 P4HB PANX1 PANX2 PAQR3 PARK7 PARP1 PARP10 PARP11 PARP12 PARP14 PARP15 PARP16 PARP2 PARP3 PARP4 PARP6 PARP8 PARP9 PCK2 PDK4 PDSS2 PEBP1 PEDS1 PEX10 PEX12 PEX2 PEX3 PEX6 PGD PHF21A PHKG2 PIEZO1 PIK3CA PLA2G6 PLIN2 PLIN4 PML POR PPARA PRDX1 PRDX6 PRKAA1 PRKCA PROM2 PSAT1 PTEN PTGS2 PTPN18 PTPN6 QSOX1 RB1 RBMS1 RIPK1 RPL8 RPTOR RRM2 SAT1 SCD SELENOS SESN2 SETD1B SIAH2 SIRT1 SIRT3 SIRT6 SLC11A2 SLC16A1 SLC1A4 SLC1A5 SLC25A28 SLC2A1 SLC2A14 SLC2A3 SLC2A6 SLC2A8 SLC38A1 SLC39A7 SLC3A2 SLC40A1 SLC7A11 SLC7A5 SMAD7 SMG9 SMPD1 SNCA SOCS1 SQSTM1 SRC SREBF1 SREBF2 SRSF9 SRXN1 STAT3 STING1 STK11 STMN1 SUV39H1 TAFAZZIN TF TFAM TFRC TGFB1 TGFBR1 TIMM9 TLR4 TMBIM4 TMSB4X TNFAIP3 TOR2A TP53 TP63 TRIB2 TRIB3 TRIM26 TRIM46 TSC1 TSC22D3 TUBE1 TXNIP TXNRD1 UBC USP11 USP35 VCP VDAC2 VEGFA VLDLR WWTR1 XBP1 YTHDC2 YWHAE YY1AP1 ZEB1 ZFP36 ZFP69B ZNF419

Column: sj-xlsx-7-bbi-10.1177_11779322261447645.xlsx-GSE60424_N_Sp-Symbol
Genes (279): ABCC1 ABCC5 ABHD12 ACADSB ACO1 ACSF2 ACSL1 ACSL3 ACSL4 ACVR1B AEBP2 AGPAT3 AGPS AHCY AKR1C3 AKT1S1 ALOX12 ALOX5 ANO6 ARF6 ARRDC3 ATF2 ATF3 ATF4 ATG5 ATG7 ATM ATP5MC3 BAP1 BECN1 BNIP3 BRD2 BRD3 BRD4 BRD7 BRPF1 CAMKK2 CAPG CARS1 CBR1 CBS CD44 CD82 CDKN1A CEBPG CGAS CHMP5 CHMP6 CHP1 CIRBP CISD1 CISD2 CISD3 COPZ1 CREB1 CREB3 CREB5 CS CTSB CYB5R1 CYBB DCAF7 DDIT3 DDIT4 DECR1 DHODH DLD DNAJB6 DUSP1 ECH1 EGLN2 EIF2AK4 EIF2S1 ELAVL1 ELOVL5 EMC2 EZH2 FADS1 FADS2 FAR1 FBXW7 FTH1 FTL FURIN G6PD GABPB1 GALNT14 GCH1 GCLC GDF15 GLRX5 GPAT4 GPX4 GSK3B GSTZ1 HERPUD1 HIC1 HIF1A HMGB1 HMOX1 HRAS HSD17B11 HSF1 HSPA5 IDH1 IDH2 IL1B INTS2 IREB2 ISCU JDP2 JUN KDM3B KDM4A KDM5A KDM5C KDM6B KEAP1 KLF2 KLHDC3 KLHL24 KRAS LAMP2 LCN2 LIG3 LONP1 LPCAT3 LYRM1 MAFG MAP3K5 MAPK1 MAPK14 MAPK3 MAPK8 MDM2 MDM4 MEF2C METTL14 MGST1 MIB1 MICU1 MLLT1 MLST8 MPC1 MTCH1 MTDH MTF1 MTOR MUC1 NCF2 NCOA3 NCOA4 NDRG1 NEDD4 NF2 NFE2L2 NFS1 NR4A1 NRAS OSBPL9 OTUB1 OXSR1 P4HB PANX2 PAQR3 PARK7 PARP1 PARP10 PARP11 PARP12 PARP14 PARP16 PARP3 PARP4 PARP6 PARP8 PARP9 PCK2 PDK4 PDSS2 PEDS1 PEX10 PEX12 PEX2 PEX6 PGD PHF21A PHKG2 PIEZO1 PIK3CA PLA2G6 PLIN2 PLIN4 PML POR PPARA PRDX1 PRDX6 PRKAA1 PRKCA PTEN PTGS2 PTPN18 PTPN6 QSOX1 RB1 RBMS1 RIPK1 RPL8 RRM2 SAT1 SCD SELENOS SESN2 SETD1B SIAH2 SIRT1 SIRT3 SIRT6 SLC11A2 SLC1A5 SLC25A28 SLC2A1 SLC2A14 SLC2A3 SLC2A6 SLC38A1 SLC39A7 SLC3A2 SLC40A1 SLC7A11 SLC7A5 SMAD7 SMG9 SMPD1 SOCS1 SQSTM1 SRC SREBF1 SREBF2 SRSF9 SRXN1 STAT3 STING1 STK11 SUV39H1 TAFAZZIN TFAM TFRC TGFB1 TGFBR1 TLR4 TMBIM4 TMSB4X TNFAIP3 TOR2A TP53 TRIB2 TRIB3 TRIM26 TSC1 TSC22D3 TXNIP TXNRD1 UBC USP11 USP35 VCP VDAC2 VEGFA VLDLR XBP1 YTHDC2 YWHAE YY1AP1 ZEB1 ZFP36 ZFP69B ZNF419

Column: sj-xlsx-8-bbi-10.1177_11779322261447645.xlsx-SCP548_M_BacSEP-Symbol; sj-xlsx-8-bbi-10.1177_11779322261447645.xlsx-SCP548_T_BacSEP-Symbol; sj-xlsx-8-bbi-10.1177_11779322261447645.xlsx-SCP548_DC_BacSEP-Symbol; sj-xlsx-8-bbi-10.1177_11779322261447645.xlsx-SCP548_B_BacSEP-Symbol; sj-xlsx-8-bbi-10.1177_11779322261447645.xlsx-SCP548_NK_BacSEP-Symbol; and 5 more
Genes (352): ABCC1 ABCC5 ABHD12 ACADSB ACO1 ACSF2 ACSL1 ACSL3 ACSL4 ACVR1B ADAM23 AEBP2 AGPAT3 AGPS AHCY AIFM2 AKR1C1 AKR1C3 AKT1S1 ALOX12 ALOX12B ALOX15 ALOX15B ALOX5 AMN ANO6 AR ARF6 ARRDC3 ASNS ATF2 ATF3 ATF4 ATG5 ATG7 ATM ATP6V1G2 AURKA BAP1 BCAT2 BECN1 BEX1 BMAL1 BNIP3 BRD2 BRD3 BRD4 BRD7 BRDT BRPF1 CAMKK2 CAPG CAV1 CBR1 CCDC6 CD44 CD82 CDC25A CDCA3 CDH1 CDKN1A CDKN2A CDO1 CEBPG CHMP5 CHMP6 CHP1 CIRBP CISD1 CISD2 CISD3 COPZ1 CP CPEB1 CREB1 CREB3 CREB5 CS CTSB CYB5R1 CYBB CYGB CYP4F8 DCAF7 DDIT3 DDIT4 DDR2 DECR1 DHODH DLD DNAJB6 DPP4 DRD4 DUOX1 DUOX2 DUSP1 ECH1 EGLN2 EIF2AK4 EIF2S1 ELAVL1 ELOVL5 EMC2 EZH2 FADS1 FADS2 FAR1 FBXW7 FH FTH1 FTL FURIN FXN FZD7 G6PD GABPB1 GCH1 GCLC GDF15 GLRX5 GOT1 GPAT4 GPT2 GPX2 GPX4 GRIA3 GSK3B GSTM1 GSTZ1 HBA1 HCAR1 HDDC3 HELLS HERPUD1 HIC1 HIF1A HMGB1 HMOX1 HRAS HSD17B11 HSF1 HSPA5 HSPB1 IDH1 IDH2 IFNG IL1B IL6 INTS2 IREB2 ISCU JDP2 JUN KDM3B KDM4A KDM5A KDM5C KDM6B KEAP1 KIF20A KLF2 KLHDC3 KLHL24 KRAS LAMP2 LCN2 LIFR LIG3 LONP1 LPCAT3 LYRM1 MAFG MAP3K5 MAPK1 MAPK14 MAPK3 MAPK8 MDM2 MDM4 MEF2C METTL14 MGST1 MIB1 MICU1 MIOX MLLT1 MLST8 MMD MPC1 MT1G MT3 MTCH1 MTDH MTF1 MTOR MUC1 MYB MYCN NCF2 NCOA3 NCOA4 NDRG1 NEDD4 NEDD4L NF2 NFE2L2 NFS1 NOX4 NQO1 NR4A1 NRAS NUPR1 OSBPL9 OTUB1 OXSR1 P4HB PANX1 PANX2 PAQR3 PARK7 PARP1 PARP10 PARP11 PARP12 PARP14 PARP15 PARP16 PARP2 PARP3 PARP4 PARP6 PARP8 PARP9 PCK2 PDK4 PDSS2 PEBP1 PEX10 PEX12 PEX2 PEX3 PEX6 PGD PHF21A PHKG2 PIEZO1 PIK3CA PLA2G6 PLIN2 PLIN4 PML POR PPARA PRDX1 PRDX6 PRKAA1 PRKCA PSAT1 PTEN PTGS2 PTPN18 PTPN6 QSOX1 RARRES2 RB1 RBMS1 RIPK1 RPL8 RPTOR RRM2 SAT1 SCD SELENOI SESN2 SETD1B SIAH2 SIRT1 SIRT3 SIRT6 SLC11A2 SLC16A1 SLC1A4 SLC1A5 SLC25A28 SLC2A1 SLC2A12 SLC2A14 SLC2A3 SLC2A6 SLC2A8 SLC38A1 SLC39A7 SLC3A2 SLC40A1 SLC7A11 SLC7A5 SMAD7 SMG9 SMPD1 SNCA SOCS1 SQSTM1 SRC SREBF1 SREBF2 SRSF9 SRXN1 STAT3 STK11 STMN1 SUV39H1 TF TFAM TFRC TGFB1 TGFBR1 TIMM9 TLR4 TMBIM4 TMSB4X TMSB4Y TNFAIP3 TOR2A TP53 TP63 TRIB2 TRIB3 TRIM26 TRIM46 TSC1 TSC22D3 TUBE1 TXNIP TXNRD1 TYRO3 UBC USP11 USP35 VCP VDAC2 VEGFA VLDLR WWTR1 XBP1 YAP1 YTHDC2 YWHAE YY1AP1 ZEB1 ZFP36 ZFP69B ZNF419
